Paper: PMC6129273
Source: Rummagene, which extracts columns of genes from supplementary tables. Genes are given as human symbols even where the study used another organism, and not in the table's order.

Column: bty601.nxml--Unnamed_0
Caption: that CNEFinder identifies almost all elements listed in UCNEbase for these datasets and parameters. **Table 1**  CNEs identified for five genes for different length ranges and t=95%GeneZEB2TSHZ3EBF3BCL11AZFHX4
Genes (5): BCL11A, EBF3, TSHZ3, ZEB2, ZFHX4
